Paper: PMC10104878 (part 1 of 99)
Source: Rummagene, which extracts columns of genes from supplementary tables. Genes are given as human symbols even where the study used another organism, and not in the table's order.

Column: 41419_2023_5788_MOESM3_ESM.txt--TF
Caption: on five independent GBM expression datasets for all the human TFs [33] (Supplementary Table **S2**)  Supplementary Table S2
Genes (1218): ZMAT4 PROP1 CHCHD3 LIN54 NR3C1 NR2F1 ZNF692 DMRTA1 CREM REPIN1 RUNX1 ZBTB34 RELB SPEN SOX18 HNF4G FOXG1 KLF4 ZNF233 GFI1B THRB SOX3 DLX1 THAP8 HOXB13 TBX5 ZNF76 ZNF783 STAT4 KLF13 ZBTB26 ZNF7 SIX5 HMBOX1 ZNF462 IKZF5 NR2E3 NOBOX PITX2 ZNF75D NRL ZNF831 MBNL2 HOXB1 ZKSCAN4 ZNF554 SAFB2 SETDB2 ZNF287 ZNF548 ZNF613 ZKSCAN5 MITF SNAI3 DPF3 GSX1 ZNF552 SP8 HBP1 ZIM2 TMF1 RXRG MYF6 ZNF277 GSC2 PURG ESRRA PRRX1 ZNF337 ZNF10 ZNF160 ZNF44 EBF2 ZNF227 ZNF573 PPARD POU3F3 PRRX2 ZFP41 SALL1 ZNF627 ZNF84 PHF20 ZNF585A ZNF92 ZNF571 TBX21 HNF1B NFYB DLX4 HIC2 NFKB1 HOXA1 SOX9 MXD4 ZNF550 MXD1 SALL4 MBD4 ZFPM2 ZNF713 NR3C2 TET3 PRDM13 ERG ZBTB7B ZNF398 ZNF350 ZBED5 ZNF75A SIX3 BCL6B AHDC1 KCMF1 ZNF776 ZNF804B TGIF1 FOXD4 JRKL TTF1 ZNF669 SATB1 ZFP42 PAX4 ZNF219 ZSCAN4 CREB1 GCM1 TBX6 CUX1 ZNF519 SOX8 ZNF358 JRK NRF1 OTP ZNF491 AHRR ZNF843 CLOCK ZNF425 HOXD3 BBX DMRTA2 IKZF4 ZNF664 ARID5A PCGF2 THAP1 FOXO4 ZNF334 ZNF18 ZNF540 MBD2 POU1F1 ZFP1 NR2E1 ZNF675 TLX3 KLF3 CEBPE ZNF518A ZNF273 ZKSCAN1 MYBL2 ZNF718 ZNF821 ZNF521 PLAGL2 CREB3L1 ATF7 TIGD7 ZNF37A RFX4 CEBPB NFIX NKX2-1 ZNF253 MNT MBD6 ZIC3 SMAD5 KLF6 ZNF423 SP110 ZNF117 ZNF17 ZNF441 FOXA2 ZNF594 SNAPC2 LHX5 ZNF485 ZIK1 ZNF746 LHX3 ZNF132 IRX5 ZNF426 EN2 E2F3 IRF6 ZNF281 NFE2 ARNT ZNF57 RBPJL ZNF195 HOXD13 ZNF71 ZNF678 ZNF114 ZFX HOXC11 ATOH1 ZNF329 BARHL1 ZNF397 ZNF524 SOX30 PGR ZNF175 MAX ZNF445 TWIST1 HIC1 ZBTB7C ZIC1 MEOX2 ZBTB48 ZNF557 BACH2 POU3F1 VDR ZNF224 PBX3 ZNF484 SMAD1 FOXC2 ASCL1 CUX2 TRERF1 ZNF677 ZNF488 ZNF275 ADNP ZNF785 ZNF551 EMX1 NKX2-5 ATOH8 ZNF609 ZNF583 TFDP2 ATF6 ZSCAN18 NEUROG1 IRX3 STAT6 ZNF28 NR2C2 SIM2 DR1 NR1H3 GATA3 TSC22D1 SCRT1 DNTTIP1 SP100 TEAD1 IKZF2 PHOX2A MTF2 GATA4 ZNF619 ZNF618 HIF1A ZNF771 ZNF385B ZNF229 TBX3 FOXN4 DBP TFEB ELF2 AHR TFDP1 ZNF347 FOXM1 ZNF502 ZNF568 CBX2 SNAI1 TLX2 BHLHE23 POU4F1 NFATC2 LYL1 MEIS1 EN1 RXRA ZNF324B IRF9 DLX5 TCF7L1 SKIL SOX17 ONECUT2 ZFHX3 ZNF394 THRA SOX1 ZNF184 BPTF TIGD1 CDC5L E4F1 HAND2 ZBTB17 TBX22 CEBPA ZFPM1 FOXD3 TBPL1 HESX1 HOXB3 NEUROD6 ZNF646 ZNF14 TERF2 ZNF607 SOX4 ZNF346 TIGD3 ZNF708 PRR12 SOX10 ZBTB47 HOXA11 ELK3 ZNF136 E2F4 ZNF34 HOXA5 BMAL1 MLXIP ZNF439 DLX6 ZNF709 NFYC ZNF501 ZNF169 ZNF468 HOXA6 CREB3L2 DLX2 MSX1 NFIA NCOA1 ZNF652 SMAD3 PRMT3 RFX7 EBF4 GLIS1 NFX1 ZNF354A ZNF174 ELF3 PITX1 ZNF671 PPARA PRDM8 ZNF587 NFE2L2 ZSCAN10 THAP6 TBR1 PURA CPEB1 HOXC13 ZNF8 NFIC TCF15 HIVEP3 HDX USF2 NKX6-1 ZNF598 PDX1 ZNF257 ZNF768 ZNF440 CREB3L4 ELF5 PRDM12 SREBF1 GTF2B ZNF45 E2F1 ZNF600 ZFHX2 ZBTB39 DPF1 KLF12 ZNF649 PATZ1 ZNF3 ZNF707 HOXA10 LHX9 SETDB1 ZNF606 RFX3 DNMT1 TCF4 HOXD11 HOXA9 ZNF577 ZNF691 LHX6 SMAD4 ZNF140 FOXO3 TFAP2A PITX3 FOS ZBED1 ZNF780B ARX MAFK HAND1 ZBTB4 MEF2A PAX7 EVX1 GBX2 GPBP1L1 HSFX1 ZNF580 TRPS1 TBP ZNF560 ZNF507 MEOX1 ZNF773 ZNF701 DLX3 HLX MIXL1 GABPA ZNF558 ZNF207 ZFAT ZXDA YY1 ZNF221 RARA IRF1 EGR4 ETV5 ZNF419 ZNF490 ZNF200 NKX3-2 CAMTA1 FOXN3 SRF ZBED3 HSF2 REL CEBPG HOXB4 EBF1 EMX2 JUNB GATAD2B SRCAP MTF1 ZNF428 CSRNP3 RAG1 HIVEP1 NR1I3 SP140 NR5A2 MECP2 SALL3 GATA6 ZNF154 EGR3 ZNF320 HOXD10 TBX15 IRX2 OSR2 RXRB ZNF43 RFX2 LHX2 ZNF366 FOXL2 ZNF695 ZNF626 ANKZF1 AEBP1 HEY1 PRDM10 ZNF483 RBAK ZNF775 SALL2 NANOG FOXO1 STAT1 MYT1L NCOA3 HSF4 BCL6 ZNF165 RFX1 THAP2 BATF2 YBX2 ZNF22 L3MBTL3 RUNX3 PLAG1 MGA FOSB SIX1 FOXL1 TBX18 ATOH7 ZNF544 ZNF81 POU4F2 ZNF438 LTF ZFP30 ZNF354C TEAD2 ZNF267 HOXB5 GFI1 REST SETBP1 PIN1 ZNF765 ZNF302 ZNF630 VENTX ZNF26 FOXS1 ZNF280C KLF7 THAP10 ALX1 HOXD12 SREBF2 NR6A1 THAP3 ZNF215 SNAI2 ESRRG TSHZ3 NKX2-2 ZNF747 ZNF532 ZNF157 PAX8 ZNF324 CREB5 ZBTB41 ZNF134 ZNF660 HES6 ZNF511 SP3 ZNF318 TCF21 OLIG2 ZNF442 ZNF670 TCFL5 ZNF516 ZBTB32 PAX6 MYBL1 ZNF697 ZNF138 MKX SON E2F8 ZNF581 TFAP2C ZNF654 TBX10 ZKSCAN2 MXI1 IRX4 DDIT3 BARX1 BCL11A NR1H2 TBX20 PHF1 ZNF684 ZXDB ZNF101 HOXB9 PBX1 ZNF141 ZNF326 ETV6 ZFP82 NR2F6 CREBZF MEF2B ZBTB25 RFX5 ZNF143 ZNF608 PROX1 ZNF317 POU2F3 ZNF23 SPDEF MAFG KLF5 FEV ZNF335 HEYL TP63 ZNF688 FOXN1 ZNF331 STAT5B TCF7L2 NFAT5 KLF2 SPIB ZNF248 AKAP8 SHOX2 NR0B1 ZHX3 ELK1 OSR1 BATF ZNF414 ADNP2 MYOG ARID3A NCOA2 MYT1 TET2 HOXA13 SATB2 ZNF473 HOXB8 ZNF599 ZBTB1 ZFP64 THYN1 ETS2 ZNF25 MEF2D SMAD9 ETV7 RBCK1 ZNF460 KIN ZNF24 PAX5 ATF2 ZNF662 SP6 TEF ZNF681 NFIL3 RAX ZBTB20 FLI1 ZBTB16 TFE3 NFXL1 TBX19 ZNF32 PAX9 XBP1 SOX11 ZNF605 HHEX KLF9 ARID5B SP1 SOX14 ZBTB5 ARID3B ZNF222 ZNF696 ZNF529 RARG STAT5A TEAD4 PHF21A ZNF474 HOXB2 BRF2 ZNF264 MYSM1 NPAS1 ZNF436 RREB1 ARNT2 KCNIP3 RUNX2 ATF6B ZNF418 ZNF572 MAFB ZNF333 ZNF528 IRF4 NEUROD2 ZMAT1 ZNF250 NR4A2 PLSCR1 ZNF562 ZNF565 GRHL1 HMG20A LMX1B ZNF805 CXXC1 ZNF180 E2F6 TCF12 ZBTB38 JDP2 NEUROD4 TEAD3 POU6F2 DMRTB1 HOXC6 PRDM5 ZNF547 ATMIN ZFP91 TBX2 GATA5 ZNF614 FOXJ3 ZNF623 ZSCAN2 ZNF683 FOXE1 NHLH2 RHOXF1 NEUROD1 ZNF784 CENPA RARB ZNF213 HOXA7 STAT3 GTF2IRD2 NFATC4 ZBTB6 NKX1-1 ZBTB10 ZNF19 SOX5 RAX2 ZNF510 IRF7 ZBTB3 ESR1 ZNF280D FOXF1 MYF5 GLI2 KLF10 TFAP2B SNAPC4 THAP11 STAT2 ZNF782 AHCTF1 OLIG1 HOXC4 ZNF506 BACH1 DUX1 ZNF345 VSX1 PREB ZNF274 POU4F3 ZNF85 ZNF236 LHX8 SKI ISL1 ZNF41 DACH2 ST18 GLI4 ZNF704 IRX1 ZNF217 GLI3 HOXD1 ZNF667 NFE2L1 ETV4 GTF2I NR5A1 DEAF1 PRDM4 NR4A1 AIRE ZNF20 ZNF2 NEUROG3 SPI1 ZNF793 DMRT2 MEIS3 SP140L ZNF644 RORA TP73 HOXD9 NR1I2 INSM1 ZNF404 ZNF835 ZFP37 ALX4 HOXA4 SIX6 POU2F1 ZXDC HMGA1 HES4 NFIB ZNF610 CSRNP2 ZNF764 ARID2 MYNN TFAP4 NFE2L3 ZNF214 SLC2A4RG EHF PKNOX1 AR SEBOX ZNF395 POGK ZNF512B HOXB7 VAX2 FOXC1 MESP2 FOSL1 NPAS2 EGR2 BHLHE40 POU2F2 ZNF280B ZNF655 ZNF653 FOXJ1 HMGA2 TBXT EPAS1 ZNF232 HEY2 ZNF711 GATAD2A ZNF415 GMEB1 ZNF559 HOXA2 ZBTB33 CENPB TP53 KLF1 E2F7 FOXP2 MAFF ETS1 KLF17 HOXC10 TFCP2 TLX1 SIX2 MBD3 IRF2 ZNF563 FOXP3 TAL1 ONECUT3 AKAP8L MEF2C ZNF576 NFATC1 HOXD4 ZBTB43 KLF15 FLYWCH1 DACH1 EEA1 ZNF202 NKX2-8 HNF1A CDX2 BMAL2 ZNF770 ZFY SOX12 NEUROG2 ZNF611 CEBPZ MZF1 ZNF804A HMGN3 ZNF530 ZNF589 SIX4 ATF5 ZHX1 FOXF2 GTF2IRD1 SCMH1 EGR1 ZNF385D BAZ2B ZEB2 ESR2 NR2F2 ZNF189 E2F5 MLXIPL ZNF800 MLX ZNF721 PRDM16 CTCF ZNF100 DMBX1 ZNF142 KLF8 E2F2 ZHX2 ZNF680 ZNF706 LBX1 GSC GATA2 CENPT ZNF226 ZNF239 PRDM6 FOXI1 ZNF615 ZNF493 TERF1 ZNF503 HES2 SOX6 ZNF396 MYOD1 ZFP2 ZNF254 HOXA3 VEZF1 POU3F2 HOXC8 ZNF512 NACC2 ZBTB37 RORC CRX ZBTB7A HES7 FOXN2 OVOL2 PAX1 SOX13 NR2C1 ZNF205 IKZF1 TCF7 HES5 TCF20 ZNF787 ZBTB44 HOXC9 ZNF621 ZNF91 ZBED2 ZBTB24 ZNF830 CXXC5 ZNF555 ZGPAT SGSM2 WT1 NFYA MESP1 ZNF430 ZFHX4 RBPJ ZBTB11 ZNF827 MYB ZNF875 FERD3L FOXE3 POU6F1 ZNF682 ZNF30 ZNF135 ZNF93 DOT1L TGIF2 GATA1 FOXD1 TIGD5 PBX2 HOXB6 ZNF549 ZNF566 TCF3 NR4A3 IRF3 AKNA RELA ATF3 PRDM1 ZFP3 ZNF763 ZNF556 TBX1 TFCP2L1 ZNF467 ZNF296 BARX2 NKRF ZBTB35 ZNF500 TIGD6 PA2G4 JUND CEBPD ZNF292 ZNF564 HSF1 LHX1 PLAGL1 ZNF777 HIVEP2 LCOR CC2D1A ELK4 SOX15 ZNF300 PURB PRDM2 ZNF383 WIZ RORB SOHLH2 PRDM14 ZNF420 ZFP90 SOX21 MSC ZNF444 SP7 ZNF469 PAX3 PHF19 ZKSCAN3 EBF3 YBX1 GRHL3 ZNF343 ZSCAN21 FOXB1 ASH1L ZNF225 ZNF235 MYCN ZNF497 FOXQ1 ZNF177 POU3F4 KLF16 ZNF33B GPBP1 KLF11 SOX2 BNC2 ZNF629 TSHZ2 ZNF624 ELF4 FOSL2 ZFP57 BATF3 BAZ2A ZNF480 PPARG HNF4A CBLL2 ZNF470 NHLH1 ZNF846 PKNOX2 ZSCAN16 IRF8 FEZF2 ZNF365 ZNF362 DZIP1 HMX1 NR1D2 PRDM9 SOX7 HIF3A BHLHE22 LEF1 GLIS3 ZNF408 MNX1 SP4 ZNF446 ZNF471 OVOL1 ZNF710 ESRRB HMG20B ZNF148 ZNF146 HES1 ZBTB45 FOXH1 MAZ SAFB ZNF211 FIGLA TBX4 ZNF536 MYC ZSCAN20 SMYD3 NPAS3 ZNF260 CDX1 ZEB1 INSM2 HLF ERF NKX3-1 RLF KLF14 TFEC ZNF107 FOXP4 CREBL2 ZNF385A ZSCAN12 ZNF461 SP2 ZNF197 SIM1 ZFP14 FOXA1 ZBED4 BCL11B POU2AF1 CXXC4 TOPORS ZNF124 NFKB2 DRAP1 SPZ1 HOXC5 ZNF486 MSX2 JUN JAZF1 BHLHE41 HOXC12 IRF5 FOXP1 PRDM15 ELF1 ZNF12 ASCL2 ZNF319 ZNF74 TSHZ1 UBP1 ZNF492 ZNF133 THAP9 ETV1 ATF1 CDX4 ZNF407

Column: 41419_2023_5788_MOESM3_ESM.txt--Unnamed_2
Caption: on five independent GBM expression datasets for all the human TFs [33] (Supplementary Table **S2**)  Supplementary Table S2
Genes (720): SMARCD3 HOXA7 ALG10B APC2 ADAMTS7 BEST2 PRKD2 ATM RAPGEF3 CA11 ZEB1 RBM4B ZNF586 ADCYAP1R1 SLC19A2 EP300 HOXA11 LAMC3 FAM217B S100A11 ABCC5 AANAT HOXB5 ZNF257 HIPK3 APBB2 HOXA10 C19orf12 SLC2A10 XAF1 FOSL2 PROSER1 OSBP NTHL1 FUS ANXA5 KLHL27 SKI CREB3L1 GJB5 DENND4A INKA2 PCDH12 BLTP2 TANK AXL ADH4 HS6ST1 ZNF480 KIZ DDB1 ZFAND4 UTP25 TBX10 ERBIN ARPC1B ABLIM1 APOA1 CLUL1 RTN1 ADTRP CILK1 PXYLP1 NCR3 ZNF573 UBA2 PYY DCX SHARPIN TET3 SYN3 APOOL TSEN15 XCR1 SRSF6 SLC22A2 AFF2 PTP4A2 WNT10B ATP5MG SNAPC1 GPATCH8 BICD1 ABCE1 EIF3L CYP1A1 ATP11B PARP2 ZNHIT2 QKI MMP16 SEPHS1 MYO9B NAT10 AKAP8 C11orf21 ABHD14A GML SYNRG WDR45 HUWE1 ERAP2 IER2 AKAP13 ZNF212 MEX3D ARR3 AKAP1 HBEGF ALDOC MAPK14 GET3 ZNF264 HDGF ABHD13 MTERF1 CD160 AZI2 CHD9 TOMM70 GBX2 PPP4R2 CEP85 MMP15 TSPEAR PHLDA1 LDLR ACE PCIF1 AAAS AGK CDT1 KRT15 MTSS2 C5 PAX1 ALDH3A2 SLC22A13 TRPM3 CCM2L LPCAT4 NCR2 KRTAP2-4 CLEC3A ATXN7L2 SPATA2 GFI1 ABCA6 HES2 FXYD2 GAL3ST1 SYN1 EDEM1 TAL1 ACAD8 ZSWIM3 AK1 HOXC4 RPS6KA5 ASCL1 TLX1 ABLIM2 ADAMTS12 AFAP1L1 EMILIN1 PAK4 AKAP4 SDF2L1 BEST4 MAX ARHGAP15 ZNF280A MTMR14 CATSPERG ACOXL ACIN1 ERG TELO2 SLK AIPL1 STMN1 AP1M2 STK25 PPP1R3D ARMH4 LONP1 GALR3 SERPINF1 MAPT ADAMTS19 CDH8 CRNKL1 KIAA0232 GMPPA ARC ZCCHC2 LRRC49 TAOK3 OTULINL SPINK4 ILRUN ASTN2 ASIC4 CCDC181 CLDN5 AKNA ABCG4 TTC3 CNIH1 EPHX4 RAB38 CPNE7 ATG14 INTS1 TNNT3 SOD2 NUDT1 AP4M1 ALDH8A1 AGTR1 AKR1A1 C11orf71 WBP4 SLC12A7 HDAC3 ABCC8 LMTK1 MBD2 CXCR4 CAMSAP1 TALDO1 ALOX12 TMSB10 CADM4 EIF1 RGS14 CST7 FSTL1 UPF3A NR2F6 ANKS4B PMM1 STK16 GPRASP3 IL17A CIMIP5 ANAPC7 COL18A1 SLC12A4 C19orf18 KIF4A XAB2 GCNA SEC61G AARS2 CRIP1 SPG7 KLRC4 JUND CTDSP2 ZBTB33 UBAP2 ACSM1 ZNF324 MAGI1 DHX15 SDC2 ETS1 SLC14A2 TBC1D17 CLIC5 SCYL3 BARD1 ACTC1 APC ZNF256 WASF2 SALL1 SELL CHD1 CEBPB AKAP8L BACH2 ZSCAN32 SLCO2B1 CCN1 BBOX1 INSL3 AMOTL2 DDHD2 ANKFY1 TOB2 ZHX3 AKT2 BAZ1B ANKRD26 KDELR2 SPIN1 POLE HERC6 GNA11 CD53 B3GALNT2 FOXN3 APOBEC2 UPB1 POLG PPARGC1A COQ8B ANKRD12 ATXN7 NDST4 PKNOX2 HIC2 IL24 BDKRB1 ANKRD6 PKD1 ARID1A MAD2L1 CHD8 MMP7 BUD31 R3HDM4 EVC PPCS EGFR ARHGEF10L POLR1B UTP23 MMRN2 NDRG1 CAMK2B NHERF1 ACAT1 ZMYM2 CPEB3 ASNSD1 AADAT GCLM NR4A2 ALKBH4 ABCD2 HOXA3 ZDHHC6 ACYP1 BCL2 SRARP BATF ALDH3B2 ALPK3 ADAM7 MAN2B1 SEMA3F ANG ALOX5AP PGBD5 ACTR8 ANXA2 ZBTB18 ASAH1 XXYLT1 ABCB1 MSANTD2 ATP8A1 STRADB ADCY6 ALB MAP7D1 BRD7 ODR4 PLIN1 EML3 ELMO2 ABCB9 EEA1 CSNK1E CEBPG HNRNPD TRIM22 CEP350 ADCK5 ANAPC1 RNF41 MIA2 FHL1 CAMTA1 URI1 PARN AMMECR1 SMYD3 KCNC1 ABL1 AP5M1 OR2H2 ZNF350 P2RX3 AFG3L2 ZNF614 HDAC6 KCNG1 ACVR2B AMMECR1L HMGXB4 ASTL AFF4 FUT4 VAV3 HOXA5 NAALADL1 ZNF146 ZSCAN12 CALCR LBR E4F1 AGR3 IRAK1 UTY TMPRSS3 EHD2 ABCC2 CNGA3 CD82 MPHOSPH6 PNMA1 ZG16 SUGP1 CD1B CBLL1 AASDH CHFR BAG5 BICRAL LARP4B AADACL3 RPS28 VAX2 AHCY ITCH SLC25A46 FOXN1 WDCP FOXE1 RMND5B RBPMS DDHD1 LRRC75A ACHE SOCS3 ARNT2 ACBD4 AGPAT1 OR2W1 SUMO1 BTK GCSH CD40LG RAG1 NR4A3 EPS8L1 AAK1 ABAT RBM6 PAX8 SH3BP1 SYT13 TLE5 LMO4 AHI1 CARF BDP1 ZC3H14 CEP83 THOC7 PM20D2 ACMSD A1BG ABCF1 GALNT5 DDX18 ADM2 NDE1 IPO9 ACSL3 UCKL1 RAB5A PTGER2 PPM1A ZNF83 DMTF1 THAP11 AGER PAN2 BCL2L14 APOA2 JPT1 ANKFN1 APH1B ABCB11 OSBPL8 CDX4 ADHFE1 A4GNT ALKBH2 ALKBH8 KMT5B DLX5 RSU1 ABCD4 NR2E3 ADAMTS9 RHCE ROR2 DPP6 CLEC4M HILPDA ZNF518A ERCC5 GADD45G NOVA2 ACTL7A OVGP1 KIN ZNF211 TERB2 KCNK7 ADNP RPS11 IKZF1 PIGT UGT2B15 ACTR3 ASPM ACSM3 B4GALT5 A2M TAF1D CYP17A1 HCRTR1 CCNI ZNF16 SEMA4D WASF1 ABCB7 GABRP PTPRR NBEAL1 ZNF112 GAS2 ACTL8 SAMSN1 LPCAT3 ADGRA2 ABCC1 ERCC8 SORL1 CASP1 ACSBG2 LMNB1 CACTIN SDF4 PCNX4 A1CF CEBPA AMHR2 ARHGEF11 ADGRF5 HIBCH ARHGEF18 TFAP2B ACSM2B ADRA1A NHERF4 DBH UCN ACTN2 SETMAR CNBD2 LRRFIP1 TMEM59 SAFB2 TMEM134 DUSP6 BCORL1 PTP4A3 CHD4 FBXO7 FPR1 ADAM15 SMG9 OR7A17 ACVR2A SLC17A6 ABCG5 ADAM32 SETDB1 TMEM259 AP1G1 GLP2R MYOF FOXP3 PDCD4 CCL5 CDK7 GRB7 SNTA1 USP6NL SLC25A24 ALDH6A1 PRSS50 RFXAP ABCA2 LMAN1 AASDHPPT PDCD7 PLSCR4 GCC2 AMY2B AAMP ACOX3 ABR ARHGEF7 ACAD10 FBXO11 GADD45B MMP2 PDZK1IP1 CLK4 CD177 MLST8 TAAR5 FH SOX21 ZBTB7C GYPA ZNF551 DPEP1 DPYSL4 RBBP7 B3GNT6 ZNF667 ATAT1 EPHA6 TRAIP EPN1 ACBD3 ACP4 SNCAIP ZNF746 ARMC5 CSHL1 RALYL MYH8 XDH RPF1 CFHR5 FHL2 BCAN RGS4 EFS EFCAB11 POMT1 PHF20 SRPX RDX PRMT5 PPP1R3A CHRNA10 STK17A TBR1 BCL2L10 CYTH3 MPHOSPH9 SCHIP1 CNTLN ARHGAP32 MAPDA SLC3A2 ATMIN R3HDM2 ADNP2 ACSL5 TTC22 AFMID ADH5 ID4 CENPQ IPO13 GPATCH2L ABCB4 ARL5B PRDM2 COL1A1 UBE2W AQP4 ATN1 OBSL1 ADORA3 F2RL2 ATP2B4 LAT AKT3 ANKRD27 A3GALT2 DXO PAQR3 CLASRP ADISSP ADAM2 ADAMTS15 ACOT6 FOXO4 ARX FARP1 PEX16 PRPF3 ZBTB48 NUP93 TMED7 ANGPTL2

Column: 41419_2023_5788_MOESM3_ESM.txt--Unnamed_3
Caption: on five independent GBM expression datasets for all the human TFs [33] (Supplementary Table **S2**)  Supplementary Table S2
Genes (872): RHO UCKL1 BRCA2 LIM2 GADD45G FOXE1 ACTN1 RUNX2 CUL4B AKAP8 YBX2 SEC24C ANKRD40CL CARD10 ADHFE1 OAS2 HDAC2 ATRX TNFSF15 MMP25 ALOX12B HOXA7 TBC1D19 BBOX1 ZNHIT2 ESCO1 FZD7 KDM5B CA11 ZNF197 AKAP8L C8A KANK1 NBPF3 KMT5B ZNF146 TK2 MTMR14 CDX1 SEC61A2 QKI SLC25A24 AGTR2 C19orf53 VSNL1 HOXC11 CFHR5 ZNF443 NHERF4 MAGEA8 NEUROD6 DXO ATCAY ASRGL1 ZNF212 PIAS1 STYXL1 CAPNS1 GP1BA SLCO2B1 CEBPD CHD9 APH1A PCNX4 FAM20B SLC35G5 CMKLR1 ARHGEF9 MXRA5 WDCP C18orf32 GTPBP1 GMPPA STYK1 ABCB10 CDKL3 ARID4B BRME1 ADCY1 CENPQ ZNF43 CACNA1I TNKS2 TOPORS NBEAL1 SMARCC2 ATP13A5 SOX21 ANGPT4 FAM3A MAN1A1 ARHGAP15 DCX GYPA SMARCA4 KRT15 FMNL1 SAFB2 GPATCH8 ATP13A1 KATNBL1 NPAP1 ALDH6A1 ADAM2 UCN ACYP1 CCND2 ASTE1 NPPA DENND2A ARHGAP28 DUSP4 ATAD2B BARX1 SCYL3 ARVCF TANK ALKBH2 ADH6 RIPPLY3 MAP3K3 GALR3 SLC4A4 ANTXR1 DDX27 APOA4 COL18A1 SPRY4 PRRC2C CYP17A1 EXOSC7 PTGER2 IL10RA BCL11A C6orf15 CCDC14 EGR3 ANKS4B MMP7 ARHGAP32 ALDH5A1 TRMT13 AMPD3 OXA1L EP300 FAM133B BCOR EPB42 ANP32E SNX6 BCL2L12 GRK3 MEX3D PNMA2 CD53 TCIRG1 CELA3A BBS12 ARHGAP21 PRRC2A ERG EXO1 FGA AKR1B10 CAPN1 INTS1 TAS2R4 CRNKL1 ERBIN APOBEC3B CDSN ATF7IP CBLB SLF2 XAB2 HTR3A ALG13 PSME2 ARMC6 LPP ANKRD42 HSPA5 SLC22A2 STMN1 CLCA1 HOXD10 AFAP1 SH3TC2 ZNF324 AHSG SOSTDC1 PAWR CASP1 ADPRS ARL3 POP4 OR6A2 EIF4EBP2 AURKC VPS26C PRELID3B AKAP11 ZNF350 TBX10 TCERG1 EPS8L1 KLHL20 SAMSN1 VAX2 ACSM2B PRDM9 STEEP1 SLC25A15 ZNF16 OLFM4 ZNF10 CECR2 ZNF248 GCM1 ELK4 ARL4C ZSCAN12 ANKS6 SSUH2 AMTN UPF3A TBC1D17 BLM SDC2 AKAP3 XAF1 SMC6 HOXA2 DPP6 CYP1A1 ZBED8L ALOX5AP LSR PSMA5 IL12RB1 PTPRCAP ALG10B PLPPR4 GYPC ZNF112 HNRNPF AGL FTCD AGT LBR CEP350 SEC23IP LTK ITGA2B ASZ1 FARP1 SMARCD1 ZC3H12A CKS2 PRKD2 OFD1 GRB7 ANKRD6 AMY2A PCYT1B BMF OR2H2 TMEM204 ITSN1 ANKRD40 CELF1 ANKFN1 PDE7B LRP1 ABCF1 SETMAR ALOX15 CD320 EML5 AMBN P2RX6 MLST8 ETNPPL BLTP2 EXOC1 AP3D1 KIF1B FLT4 NRXN2 AGR3 ATP11A PRDM11 CEP85L ADNP2 RRAGA URI1 SNRNP200 ARHGAP26 C21orf91 PMF1 MAP3K10 CDC25B CLEC4M ABCC2 TDRP HOXA5 PCDH12 CATSPERT AMOTL2 ARSG MATCAP2 HIC2 NCBP3 CRYBG2 SERPINA4 TMED7 EMSY KLF4 PLA2G4C ANKRD49 GABPA GALNT6 AMN EOGT EMC10 APOBEC3G SIRT2 ACADL ANKRD29 RBPMS C1QBP HOXB5 RNF2 LAPTM4B CEP128 CAMSAP1 ACSL6 MSANTD2 ZSCAN32 MAN2B1 EMILIN1 RAG1 HS2ST1 CRIP2 PTH2 ROR2 RGS14 SCAF8 GCC2 APBA3 AFAP1L1 ACTC1 E2F6 DESI2 KRTAP5-9 UTP3 TFEC P2RY10 ATG2A CASS4 TAC3 BMP2K EGR1 ANKIB1 MYOF ARHGEF18 CFHR4 RBM15 JUND DEPTOR ARID4A ADAMTSL5 CST7 TRMT61A ATP2B4 ANKRD11 ZFP90 BICD1 E2F5 DCAF7 KCNK7 AGFG2 EPO ARAF DMAC2L TET3 PQBP1 SLC2A10 EN2 ALKBH1 KIAA0232 YJU2B ANXA2 ESRRA ATAD5 TRAFD1 HOXC10 PLIN3 CEBPE FBXO3 CGB1 TEK TMEM243 AP1M2 ARNT2 COX7A2 FHL1 UBE4B MAD2L1 CCNA2 KRT85 GDPD5 GCNA AIP NDST1 ATE1 FKBP2 ANKEF1 ASXL3 COL1A1 PPM1A AJAP1 CNOT2 AGBL3 CD160 TRIM50 CEND1 CPAP ACAN ADAMTS10 OR12D2 ADPRH IL23A DLGAP4 ZSCAN25 RBBP9 RNF4 HIVEP1 EXO5 FLACC1 SSTR3 ALOXE3 SETDB1 RAC3 NLGN4X INTS13 PRMT5 CHD8 TRMT1 CTSV BTK ARFIP1 NTHL1 ZNF609 ZNF480 KIF22 TENT5D CSHL1 SNAPC1 CD177 CLDN14 CLEC16A RBMXL2 TNFRSF1A ADAMTS7 TCP1 PDPN ELF1 BCL9L XCR1 DLEC1 ZFYVE16 PIGG ANKRD2 CPB2 ZNF667 ANAPC4 CNPPD1 ADAT1 CHMP2A POLRMT ADRB3 ERCC8 CALCOCO2 PWP2 PAN2 IRAK1 KIF13B ZNF669 TAOK3 COQ9 HDHD5 PAFAH1B1 PDLIM1 DNM1L CCM2 UIMC1 MMP16 MAST4 ANKS1A ELOVL2 RPLP0 COQ8A ZHX2 NPR1 B2M SAFB KIN ZNF3 ARMCX3 BCL6 ADAMTS16 TFAP2B DDIAS PRPF3 ZNF804A SNAP47 EIF3H CCDC82 PPP1R15A CSNK2A1 BAZ1B FOSB CHSY3 PAX6 HILPDA HERC6 ZG16 SAMD4A ARID2 EPB41L5 ZNF83 SPG7 ZNF106 FAM120C CIAO3 AP1G1 ANKRD28 TNPO2 DKC1 RFXAP PTGES2 PRSS22 R3HDM4 C14orf93 PDGFRB GNA11 ATP9B CPEB3 RPS6KA2 IRAG2 CASK ANGEL2 FOXO1 KCNG2 KCNG1 BAHD1 TAS2R9 GFOD1 BCAN GPA33 ODAD2 UNG GASK1B ZC3H14 STAU1 FOXM1 PMS1 TBX3 EPHX3 CPD CTDSP2 ASAH1 BRD7 ADO ALDH7A1 LY9 BACH2 ACSM3 TOM1 PRDM5 IER2 SLITRK2 ID1 IRF6 HES2 CARF SNTA1 AARSD1 FOXP3 GUF1 SWT1 DCP2 EFCAB11 SLK CASP8AP2 PPM1H HNRNPD MTSS2 EIF4A1 PIK3CB ADARB1 ANAPC1 COLQ OLFM3 ADAD1 NR4A3 SIX1 HOXC13 GNRHR RBM6 SOX15 ASCL2 UQCC1 ALDOB SIM2 LTBR MAP4K4 CSF3 AFDN C19orf47 AGR2 CNOT3 THOC7 AKR1C1 SLC18B1 BSDC1 MCF2L SCHIP1 ANKRD13B ADM2 DDX21 ELF3 TMEM134 CXCR4 CEBPG ALDH1A2 ICAM2 RAB23 NADSYN1 CNTFR DCT EVA1B UNKL HOXC4 GPANK1 ARHGAP1 DAAM2 EEF1G TAB1 TOR1B FST RENBP BCLAF1 ANGPTL2 ALG10 BPTF ZIC4 ABCD3 DBH TERF1 ADNP BCL2L11 ZEB1 APC2 SLC6A8 C18orf21 HUS1 CFAP61 TM9SF4 CILP2 ATAT1 CDC42EP4 SPATA46 DGCR8 ZNF518A ZNF8 FBXO11 POLG AMPH HELZ ANKRD26 LRRC32 HMG20A CHRNB1 EIF4A3 THAP4 FCF1 RPAP1 PMM1 ANKRD55 HRH4 MECP2 KIF4A CACNA1S ACTR3 ACTG2 CADPS2 NCR2 PHC3 CAPN10 TTC3 SKI FIGN ZNF263 DOP1A PRL SYCP2L ADRA2B SPAG6 FAM9B ANAPC7 SEC61G BEST4 CEP250 A1CF LGALS3 ADRB1 MOBP ATXN7 UBAC1 NCF1 ZNF211 SLC26A1 FAM222A CREB1 AQP4 ZNF287 HDAC7 CACNA2D4 HLA-DOA NAA11 RBPJL ZNF532 BTBD3 ACKR3 ASCL1 AGPAT5 ICAM3 RABGGTB MBNL3 LONP1 ACVR2B EMX2 CABP7 MAGI1 OSGEP KDM3B ZNF264 INAVA ACY1 KRT4 SYT13 DMC1 CYP3A5 KIF3A PAXBP1 ARHGEF10L OR7A17 LZTS1 APOA2 ATP6V0A1 CNGA3 CXCL9 IGSF6 DNPEP AKT2 AIPL1 HOXD3 TAGLN3 CADM4 RBM42 PRMT2IP ACOX3 SREBF1 ACBD3 PRKRIP1 SLC12A4 ARHGDIB FOXL2 AUTS2 USP9Y RRAGB PPARGC1A KLRC4 C19orf18 ETAA1 MMP15 AKR1D1 CHFR ZNF135 ACTR8 PADI4 B3GNT2 KCTD14 KIF5C ANKFY1 H1-4 ATPAF2 GNAI1 POLR3E CXXC4 APOL3 SMG8 BDKRB1 RABEP2 IPO9 KHNYN ALDH1L1 EHD2 NR1D1 FUS SOD2 HMBS TMEM259 EML3 KAT2A C1QL4 CCNB1IP1 GFRA4 ADAT3 TOMM40 SOCS3 TNNT3 SPRED2 ACR RNF111 SEMA4F BBS1 LARP7 ZBTB7C WBP4 PTH1R PRKN ALKBH7 ZNF551 TLR5 YWHAQ NFAT5 CLDN5 ACTA1 AMPD1 NENF CHD7 ZNF614 CEP83 SEC14L1 CRIP1 UPB1 HOXA11 PCCB BLMH DIMT1 DNMBP BST1 ARHGAP4 TTLL4 ITGB5 ABR ABCD1 AHCY NPM3 PRSS50 GML ZNF274 STN1 ADTRP HPCA CLDN18 COL6A2 ARID3A EVC

Column: 41419_2023_5788_MOESM3_ESM.txt--Unnamed_4
Caption: on five independent GBM expression datasets for all the human TFs [33] (Supplementary Table **S2**)  Supplementary Table S2
Genes (918): U2AF2 CD1B MOBP BPTF NKAIN4 NFIX DPEP3 AMBN TCERG1 SEC61A2 CD53 C1QL1 RFX2 VWA7 HOXD3 PRSS50 ATG9A INHBC CIZ1 SLC25A44 ZCCHC24 C2orf42 SRSF6 AQP4 ECE2 ZNF614 TELO2 ZNF350 MBTD1 DDX21 AMOTL2 URI1 ARMCX4 CSDE1 NIPSNAP3B ERAP2 CCDC172 MARK4 CROT TUB MTMR9 CROCC OLFML2A CUL4B ZHX2 FANCM ARMC1 RCC1L C7orf25 ASTN1 ZNF764 CNBD2 WDCP MSN N4BP2L2 CCM2L IFT43 PTCD2 CETN3 SECTM1 SYNE3 SOX1 TCP1 CFP ATP6V0A1 ZNF254 APOL1 SOAT1 EPCIP FPGT FCF1 MAN2B1 APOLD1 IMPA1 GTPBP1 GATD3 NOVA2 DGCR8 CD82 GET3 BTLA ARHGAP27 RAG1 FHL1 MECP2 LPP RPRD1A NEK4 CD177 UPF3A TNNI3 CMTM2 HOXB3 INO80B INTS13 RNF139 C1QL4 EPB41L3 ATP2C2 PADI4 CLDN14 SGSM3 ZBED8L SCHIP1 PIK3C2B CALCOCO2 WDR26 CTDSP2 PMS1 ZFP37 NTN1 ACKR3 ARL6IP1 PRR5 TAB1 OPN1SW ABHD3 COL1A1 NLGN4X AKR1D1 MAD2L1 HOXC11 ARHGAP22 IGF2BP2 ADCY2 NLGN1 LRRC3 NR1D1 CDH20 C6orf58 ACR YTHDC2 TM9SF4 ZNF324 EPB41L4B PLTP FZR1 TLR5 ANKH SNCAIP GAL3ST3 CPD ARMC6 B3GNT4 SLC22A2 CA2 EXOC1 SNRNP70 CCDC93 ARHGAP6 PRSS22 MAN2B2 MTNAP1 MYB FAM3A SMU1 ZMYM3 JPT1 UNKL HOXC13 DPP6 MYO3A RGS12 IMPG2 AK7 NR2F6 PTGER2 ANTXR1 PWP2 TOMM70 SORBS3 EIF4E SMARCA4 OASL RUVBL2 ALX1 SPRED2 ANKMY2 GLP2R E2F4 TEPSIN R3HDM4 TMEM190 HOXA2 GGN APOA2 NPFF TEX55 DVL3 CD2BP2 SNRNP200 MC2R AXIN2 ITSN1 APBA3 BARX1 KIF1B STPG4 UGT8 ABCA6 C10orf67 ATP8B2 MGME1 TET3 AFF3 RNF4 HINFP USB1 SUGP1 FOXN4 KIF4A ATOH1 MBL2 ANKRD2 PTMA CCT2 SLC3A2 METTL25B C11orf16 COL11A2 HK3 NDRG1 HOXA11 FCGR2A AHCYL1 NAE1 NUP155 INAVA HAPSTR1 FZD3 ATP6V1E2 ADISSP ERN2 ARHGEF1 BARHL2 CSNK1E ANKRD11 ADAM7 PLP2 ALDH5A1 SOD2 VIPR2 LY75 ANAPC4 ZSCAN12 ARHGAP32 SAFB2 TTYH1 RAPGEF1 EN2 GAS2L1 AMPD3 AP5M1 NCF1 EGFR RNPEP ALDH1L1 CYP17A1 SCT HES2 HOXA7 ZNF682 CEBPZ LIM2 MMP15 TAP2 ZBED4 GBX2 FBXO3 HK2 ESPL1 FGF17 NONO GPAT4 CCDC6 RBM4B PLAGL2 CCDC88A ARPP21 CRYBG2 FOXE3 GPATCH8 CACNG5 INTS1 CASR GADD45B XTBD1 EMX1 KATNB1 APOA4 ATG13 FOS GPR17 LOXL2 ACTL7A B4GALNT2 PSMA3 ABCB1 SOHLH2 SLC25A4 LGALS14 HOXA10 BNIPL TMEM204 CLPP PSRC1 ARID1A ARF5 HOXB5 CARMIL1 DCAKD FNDC3B GCN1 LAMC3 ANKFN1 BICRAL DPYSL4 LRP1B RPS6KA2 ISCA1 B3GALNT2 PAK5 UST CBLN4 PRR3 ANXA11 SLC7A7 CCL19 RNF126 ARHGAP28 TCEAL2 DCX CAMK2N2 TFEC SOX21 KIF5C ZNF146 ACSM3 HLA-C AKAP6 PAX6 CXXC4 CLGN GALR3 MARCO HOXB2 MSS51 ZNF16 CHD1 ANXA2 TUBB2B ZFP36L1 BCL7A ZNF248 SLC46A3 LHFPL2 KRTAP2-4 CYP7A1 TBX4 AGXT TMEM43 CAPG DCTN2 THADA TTC3 ARHGEF10L RTN3 BRSK2 ANKRD24 KMT5B WSB1 LAT GNRHR ADGRG6 ARID4B STMN1 PRKRIP1 EFS JUND KATNBL1 UBAP2 STK25 HUWE1 C1QTNF9 TANK ADGRB2 MAPK14 NDST4 GYS2 B3GNT8 TFAP2B POLRMT CD8B BUD13 RFXAP MAP2K2 ANKZF1 UCKL1 DLX6 POP4 BAZ1B SPDEF FUT4 DNMBP RIOK3 ATP9A BCAN CASZ1 B3GALT6 SYNPR TMEM267 TCF15 CREB1 CELF3 CLCA1 CTCF RACK1 OSM ALPP BACH2 ALDH3B1 PCIF1 BLID CDX1 MINDY3 ZEB1 DZANK1 BPNT1 EHBP1L1 GOLGA3 IKZF1 DCLK2 NEDD4L CLDND2 TNFRSF9 ZNF875 RREB1 MAS1 APOL5 CBLL1 EPN1 TMEM259 CPAP ANKFY1 CHTOP EBF4 A1CF GRB7 MASP2 ID1 FMNL1 PCM1 CYP1A1 NID1 LMNB1 ZNF135 CCBE1 NOP56 ALDH2 CLDN10 LTBR MAGEL2 ZBTB7C ZNF112 ALB SMARCC2 BCR SLC25A24 SIPA1L1 TRMT1 TNNT3 GABPA FOXN3 CLK2 SV2B GBE1 NALF2 HOXB7 TAS2R14 PRKD2 PITX1 ZIC4 ACTL8 AMH CRLF3 RBM6 TWIST1 SPEF1 COL17A1 NOS1 PPP1R14D PROSER2 FGF12 FHIP2B RAB5A TACC1 SPATA46 BCAP31 AMTN SEPHS1 TRIM22 SMC6 BBS1 ADRA1D R3HDM2 SFN TOMM22 HOXC10 ZNF83 CTNNA1 TBATA EHD2 NFAT5 CNR2 PPDPFL STAU1 FAM20B C1QA VWF MOCOS ALDH3A1 SORL1 PRRC2A LIF CLIC4 CHL1 DMD GPR151 AP1M1 PLXNA3 ATP11B BLTP2 OSBPL3 OTC RPIA AHDC1 BTG3 CPEB2 CHERP SCRIB OSBP HSPB6 LTBP2 SDF4 ZNF184 ZDHHC4 TSR1 MAGEF1 ARHGEF18 MCF2L CCNB1IP1 SLC31A1 BRD3 CREBBP DHX38 TXNRD1 KIAA0586 DHX29 FBXO11 ZNF480 TRAIP FOXF2 CIMIP1 MTSS2 PRL GTPBP3 SSB EPHB3 RAB14 CAPNS1 ELAVL3 MAP4K2 LPCAT4 BAP1 KPTN TTC13 MTCH1 U2AF1L4 CCDC13 ATP6V1G2 NUMB ANKRD55 ADAM29 TRPM3 ZNF264 PRPF3 ID4 MRPL22 BRMS1L CNTRL ATP13A4 ELF1 RNF41 ADO TNFRSF12A AAR2 SMC2 GNA11 SERPINF2 SLC2A10 ZNF212 SMC3 PROM1 EGR1 GLYAT TRIM28 CHD9 GPR135 KLF3 ZG16 UBQLN2 TPRG1L ASCL1 RAB22A CENATAC BASP1 SERPINA4 ELN NDE1 ATP13A5 ADTRP FEZF2 BATF NKAPD1 KDM1B DPM3 TRMO ATAT1 RPP25 PYCR1 ANKRD17 NUP85 C8orf76 GALR2 EDDM3A DDOST NENF UBN1 SKA2 SKAP1 SCML2 ASTN2 CD248 ZNF787 APBA2 PROSER1 GPR161 GPSM3 EDIL3 SKIDA1 CCN1 ARL4A JAK2 MRGBP MFAP5 RGS14 G3BP1 ZNF318 TBR1 SERPINE1 EXO1 TXNDC5 TMEM40 CCNJ MCUB HIGD2A ZDHHC3 CLMP QKI ZNF211 BLVRB TFCP2 TMPRSS3 SLC35A1 YJU2B NRDE2 ATP5F1A MYCBP VRTN APOL6 GAB1 BTK POLR1B DTNA P3H1 GML PRDM5 RHOG ACBD3 AKT2 WDFY3 MAST4 NID2 DAAM1 CNOT2 B3GNT3 GRAMD1C SETMAR FGA RMND5B APLN PHKG1 SOCS3 IL24 CRB1 AFDN NUP133 IKZF5 BRD1 FOXE1 BARD1 HMGB3 AMY2A EIF3E ASH1L INHA CARD8 GSE1 NHERF4 SLC8A2 KRT4 NFE2L3 PROP1 ARVCF CBLC LRRC49 ZNF667 NYNRIN CLNS1A C19orf25 CUEDC1 CDHR2 AKAP1 ALPI AMN PALMD PRDM9 SNCA MAP4K4 B3GNT6 ARID4A CEP250 BTBD2 AGBL3 CADM4 NADK2 FMO3 C14orf93 VAT1 PSD4 PRSS8 BCCIP PAF1 KCNJ9 ARHGAP26 NR5A1 ELP3 LYPLA1 RB1CC1 ANGEL2 STAT5B HOXA3 ZFP1 DPEP1 ARHGAP5 ZC3H12A CDV3 RPF1 SLC12A7 ATF6 PAXBP1 ZNF816 ZNF3 IER5 INKA2 USP9Y PPARGC1A OS9 NBEA THSD1 ARF4 MDC1 BBS7 MSANTD2 ATPAF2 TBC1D8B DZIP1 GPR157 CHEK2 ARID5A P2RX3 CPN1 ANKEF1 KCNC2 MMP16 KIF22 STKLD1 XAF1 STK11 ANXA1 FDX2 BAG5 PTPRCAP SLC12A4 GNAS UTP23 ALKBH4 LHX5 PRDM2 EIF4E2 ZNF606 FXYD2 EGR3 AQR VMP1 E2F2 TSKU SFMBT1 ERCC8 HRAS MUSK AHCTF1 ZNF586 FASLG TRMT13 MBP SLC44A4 CEP83 G6PC1 KCNK7 SH3BP1 DBH KIRREL1 CRISPLD1 IDS NOL4L KLHL27 CAMSAP1 ASB4 RRAGB AJAP1 NAA10 MCTP2 KRT15 TCFL5 ANKRD50 PACC1 KRT34 C1orf56 DEFB114 KIZ ZNF551 ZNF599 ALDOC THRA ZNF10 HIC2 HMGXB4 ANKS1A ITGBL1 NPR1 BAZ1A ATXN2 DNAJB4 PIPOX ASXL3 PLXNB2 ADHFE1 C1RL HOXD10 C18orf54 PILRB BMI1 BEND7 MAPK11 ADAMTS7 DUS1L INPP5B C19orf18 ZNF230 AHI1 ABHD8 NKAIN1 ZNF346 LRRFIP1 PSMD12 EXOSC9 CPEB3 PURA SESN1 BBX CDK5R1 CHP2 IRGC SMARCD1 CDNF HIBCH NINJ1 TMEM121B NUBP1 ANXA6 GALNS ARMC10 ACVRL1 RUFY3 HPCA MTMR14 KCTD2 ANK1 BCL11B GYG2 TTLL4 YY1AP1 ENPEP GRIK5 LRRC23 CD44 RNF31
